Paper: PMC11512839
Source: Rummagene, which extracts columns of genes from supplementary tables. Genes are given as human symbols even where the study used another organism, and not in the table's order.

Column: 277_2024_5821_MOESM1_ESM.docx-0-Top_20_in_network_ALL_ranked_by_Degree_method_1
Genes (20): CBX5, CDC42, CDC5L, CDK1, CDKN1A, EZH2, HSP90AA1, HSP90AB1, HSPD1, JUN, PCNA, PIK3R1, RAC1, RANBP9, SMARCA4, SNCA, TRAF3, YWHAB, YWHAE, ZBTB16

Column: 277_2024_5821_MOESM1_ESM.docx-0-Top_20_in_network_ALL_ranked_by_Betweenness_method_1
Genes (17): CBX5, CDC42, CDK1, CDKN1A, EZH2, HSP90AA1, HSP90AB1, HSPD1, JUN, PCNA, PIK3R1, SMARCA4, SNCA, TNFAIP3, YWHAB, YWHAE, ZBTB16

Column: 277_2024_5821_MOESM1_ESM.docx-1-Top_20_in_network_Ph_ALL_ranked_by_Degree_method_1
Genes (19): BIRC3, CTBP2, DSP, GNAI1, GRB10, INSR, IQGAP1, LCK, LEF1, LGALS3BP, LYN, RAI14, RANBP9, SAP30, SMAD1, SYK, SYNCRIP, TRAF5, TRAPPC10

Column: 277_2024_5821_MOESM1_ESM.docx-1-Top_20_in_network_Ph_ALL_ranked_by_Betweenness_method_1
Genes (13): ATP2B1, CCND2, CDKN2C, CTBP2, GRB10, IL6ST, INSR, LYN, MYB, MYH10, RANBP9, SYNCRIP, YES1

Column: 277_2024_5821_MOESM2_ESM.xlsx-Sayfa1-Supplementary_File2_Hub_Protein_and_Drug_Interactions
Genes (15): ARRB2, BIRC2, BRCA1, CHD4, EGFR, HSPA5, JUN, LYN, MYC, PLK1, PPP1CA, RAD51, SKP1, SOCS2, TP53

Column: 277_2024_5821_MOESM2_ESM.xlsx-Sayfa1-Unnamed_5
Genes (14): AURKB, BCL2, CCND2, CD44, CDC25B, FYN, GRB10, HCK, HSP90AA1, MYC, RGS2, SOCS2, TRAF3IP2, VDR
